Source: Rummagene, which extracts columns of genes from supplementary tables. Genes are given as human symbols even where the study used another organism, and not in the table's order.

Genes (6): H1-0, HM13, HMX1, HSPB8, NDP, RLN2
Column: pone.0272888.s002.xlsx-Cherry-Rf
Caption: 73% of the Crop Reference Set cultivars and selections for Ma and Ma3, respectively (**S2 Table**)  All alleles deduced for four loci utilized in this study for apple and cherry.(XLSX)  Click here for additional data file

Genes (5): H1-0, HM13, HSPB8, NDP, RLN2
Column: pone.0272888.s002.xlsx-Cherry-Unnamed_2

Paper: PMC9904487
